Paper: PMC6218203
Gene lists read by software from the paper's tables and supplementary files (Rummagene). Names were converted to human gene symbols, whatever the organism studied; row order is not kept.

Column: mmc3.xlsx-DEG_TABLE-Gene_Symbol
Caption: next generation sequencing (RNA-seq) in the transcriptome of monocytes from active, untreated SLE patients (**Tables S3**)  Table S3. RNA-Seq DEGs, Related to Figure 6ATable containing the 380 differentially expressed genes (DEGs) between patient and healthy group
Genes (329): ABCA9, ABCB1, ABCB4, ABLIM1, ABTB2, ACCS, ACOT4, ACSM1, ACVR1C, ADAMTS6, ADARB1, ADGRG7, AGMAT, AKR1E2, ALCAM, ALDH1A1, ALOX5AP, ANKRD37, APBA1, APOBEC3H, AQP9, ATP10A, AXL, BATF2, BCAS4, BEAN1, BEX1, BICDL1, BMX, BTLA, C2CD4B, CA6, CACNA1A, CACNA2D3, CACNB4, CARMIL2, CAV1, CAV2, CCDC150, CCL2, CCL20, CCL7, CD1B, CD1C, CD2, CD200, CD22, CD226, CD247, CD3D, CD6, CD8A, CD96, CDH26, CES1, CIROZ, CLEC10A, CLEC4F, CLEC5A, CLIC5, CLMB, CLU, CMPK2, CMTM2, CNN3, CNR1, COCH, COL5A3, COLEC12, CORO2B, CR2, CREB3L1, CSF3, CTTNBP2, CXCL1, CXCL2, CXCL3, CXCR3, CYP19A1, CYP2B6, CYP2J2, DDX60, DDX60L, DEFB1, DHX58, DKK3, DLGAP1, DNAH8, DOCK9, DRC5, DTX1, EHD2, EIF3L, ELAPOR2, EPB41L1, EPGN, EPSTI1, EREG, ERG, ESPNL, ETS1, ETV7, EVC2, FAAH2, FAM171A1, FAM174B, FAM177B, FAM184A, FAM221B, FANK1, FASLG, FAXDC2, FBLN7, FBXO2, FCER1A, FCMR, FCRL3, FCRLA, FERMT2, FFAR3, FGF13, FLNB, FOLR2, FSD1, FTCDNL1, GGTA1, GIPR, GMPR, GPR25, GPR34, GRIN2C, HELZ2, HERC5, HERC6, HES4, HESX1, HLA-DMB, HLA-DQB2, HMCN1, HOXA2, HOXB4, HSPA12B, IFI27, IFI35, IFI44, IFI44L, IFI6, IFIT1, IFIT2, IFIT3, IFITM1, IFITM2, IFITM3, IGFBP2, IGLL5, IGSF10, IKZF3, IL1A, IL2RB, IL36G, IL6, IQGAP3, IRF7, ISG15, ITGA3, ITGA6, ITGB3, ITK, ITPRIPL1, KCNC3, KCNG1, KCNH3, KCP, KCTD4, KIAA1671, KIF21A, KLRD1, KRT36, LAIR2, LAT, LBH, LCK, LCN10, LDHD, LEF1, LGALS2, LGALS3BP, LGI4, LIAT1, LPAR5, LRRC36, LRRN3, LY6E, MAFA, MANEAL, MAP9, MCTP2, MEGF6, MFGE8, MICAL2, MKRN3, MMP10, MOXD1, MX1, MX2, MYO10, MYO5B, NELL2, NHERF4, NKD1, NLRP2, NRIP2, NT5E, NUDT10, OAS1, OAS2, OAS3, OASL, OLFM1, OR52N4, OR9A4, OTOF, PAQR7, PARP15, PARP9, PAWR, PAX5, PCSK1N, PDE9A, PERM1, PFKFB2, PINLYP, PKHD1L1, PLEKHB1, PLEKHF1, PRF1, PRKCH, PTGFR, PXDN, RAD54B, RASEF, RASGEF1C, RBFOX3, RGMB, RGS9, RIGI, RPS4Y1, RPS4Y2, RSAD2, SAMD9, SAMD9L, SBK1, SCN4B, SERPINB2, SERPING1, SEZ6L, SH2D4A, SH3BP4, SH3D19, SHISAL2A, SIGLEC1, SIX5, SLC12A8, SLC22A31, SLC25A33, SLC26A5, SLC38A5, SLC4A3, SLCO4A1, SLFN5, SMAD6, SMIM22, SMKR1, SNRPA1, SOBP, SOX8, SP140, SPATS2L, SPNS3, SPSB1, STAT1, SYCE1, SYNJ2, SYNPO, SYT15, TAP1, TARP, TAS2R30, TCL1A, TENM4, TESPA1, TFCP2L1, TIPE3, TM4SF20, TMEM14A, TMEM200A, TMEM8B, TMIGD2, TMSB4Y, TMT1B, TNFRSF18, TNFRSF25, TNFSF12-TNFSF13, TOP1MT, TPPP3, TRIM69, TRIM72, TRO, TRPV6, TSHZ2, TSPAN16, TTC22, TUB, TXNRD3, USP18, VIPR1, VPREB3, VSIG1, VSTM4, WDR49, XAF1, XCL1, XRCC2, ZBP1, ZDHHC1, ZFP57, ZFY, ZNF667, ZNF793
